Paper: PMC7582746
Source: Rummagene, which extracts columns of genes from supplementary tables. Genes are given as human symbols even where the study used another organism, and not in the table's order.

Column: ijms-21-07149.nxml--Gene_Name
Caption: 2% agarose gels and visualized using ethidium bromide. The primer sets are listed in **Table 3**  Primer sets for RT-PCRME1CDHCLDN4HIF1αMCT1MMP2MMP9MMP7c-MycGAPDH
Genes (7): MYC, CLDN4, MMP7, MMP9, MMP2, CHDH, ME1
